Paper: PMC7911300
Gene lists read by software from the paper's tables and supplementary files (Rummagene). Names were converted to human gene symbols, whatever the organism studied; row order is not kept.

Column: cells-10-00215.nxml--Aquaporin_Class
Genes (12): AQP1, AQP10, AQP11, AQP2, AQP3, AQP4, AQP5, AQP6, AQP7, AQP8, AQP9, MIP
